Source: Rummagene, which extracts columns of genes from supplementary tables. Genes are given as human symbols even where the study used another organism, and not in the table's order.

Genes (10): AFG2B, BCAS3, GATM, PRKAG2, SHROOM3, SLC28A2, SLC45A2, TGM3, UMOD, UNCX
Column: DataSheet1.docx-3-Gene_in_or_near_c
Caption: Click here for additional data file

Paper: PMC8656399
